Gene lists read by software from the paper's tables and supplementary files (Rummagene). Names were converted to human gene symbols, whatever the organism studied; row order is not kept.

Genes (31): FLT1, MMP9, RHOA, CXCL12, ERBB3, IGF2, FGFR1, IRS2, IRS1, ZEB2, MMP2, IGF1R, ERBB2, TGFB1, RUNX3, SPP1, VEGFC, RHOB, IGF1, VIM, NRP1, CD44, CDH1, KDR, TWIST2, FGF7, CXCR4, IGF2R, SNAI2, SNAI1, MKI67
Column: ol-18-01-0674.nxml--A_Growth_factors_and_receptors_n_10
Caption: under-expression in poorly cohesive/diffuse GC vs. non-tumoral tissue and other gastric tumors. Correlation analysis (**Table IV**)  Statistical analysis and correlation between genes in the series of 13 diffuse/poorly cohesive gastric cancerGenesIGF1IGF2IGF1RIGF2RIRS1IRS2FGF7FGFR1ERBB2ERBB3B, EMT and migration (n=11)VIMCDH1SNAI1SNAI2TWIST2TGFB1RUNX3ZEB2SIP1CXCR4CXCL12C, Cell proliferation and migration (n=7)MMP2MMP9SPP1CD44RHOBRHOAMKI67D, Angiogenesis (n=6)VEGF165VEGF189FLT1KDRVEGFCNRP1

Paper: PMC6546989
